Paper: PMC5054517
Gene lists read by software from the paper's tables and supplementary files (Rummagene). Names were converted to human gene symbols, whatever the organism studied; row order is not kept.

Column: v1.xml-Table_1-Gene
Genes (19): SACK1B, BMPER, CLCN4, HSF5, CGB8, ZNF235, CNTNAP5, MKLN1, ERCC8, UGT2B28, UGT2B7, ZIM3, LOXL1, ZNF229, LATS2, LOX, CGB2, BRINP2, OR52N5
